Paper: PMC4419418 (part 2 of 3)
Gene lists read by software from the paper's tables and supplementary files (Rummagene). Names were converted to human gene symbols, whatever the organism studied; row order is not kept.

Column: 13104_2015_1136_MOESM3_ESM.xls-CommReg_up_in_dwarf-entites-Alias
Genes (889): GMFB GNAO1 NRG3 MEN1 CD81 PCSK5 MAPK8IP1 WNT5A MR1 CKLF IL6ST TIRAP IL1B S100B TGFBR1 FGFR1 ITGB2 IL24 PRDM1 MSX2 RPS6KA6 BIRC6 ARFGAP1 LTA MIP PPARGC1A PPARD TBC1D10A SP110 TYK2 CDH1 ZFPM1 CREM PIAS4 NFATC4 TNFSF4 BCKDHA NGFR CD22 ADAP1 TNFRSF10B CELF1 KDR REG1A HMGB1 R3HDM2 ETV4 CDKN2A MAPK3 MTX1 SLC6A20 FOXA2 SNAI1 UCHL1 CXCR3 PRTN3 RALGDS CXCR4 MLLT3 CDK1 TBX1 RELB SSR1 FN1 TNFSF13B CCL17 MAP3K11 IRF2 NR1I2 SFTPD IRF8 PUM3 MED26 SCFD1 ERCC3 USH1G IGFBP4 SRPK1 PPIL2 TAC1 B3GALT2 ADM2 OPRK1 FSHR OAS1 F2 NET1 ZNF263 CYTH2 CTSG ST3GAL3 KIF17 CDH17 RAC1 DDX21 ADORA1 SMPD1 TEK SHOC2 STAT2 TLR3 AR RHBDL2 SUMO2 NCAM1 NRG1 AKAP12 IGF1 ASMTL DLEC1 NKX2-5 PAK2 GAL MOK LACTB H2AX PPP2R3B ITGAM SLC44A1 PAK1 CCR2 NR2F1 FER MAGED1 UPF3B TICAM1 PLEKHO1 CXCL12 AXIN1 OXT TRIM17 IL17RA ZNF335 ETS1 GATA2 CCNE1 E2F3 EDAR TLE5 GJB2 USF2 B2M THBS1 CDK6 ARRB2 ABLIM1 FGF2 EPHB2 PHIP MTNAP1 UBAP1 ZBTB33 HMGA2 MAPK13 VTA1 USF1 AGRN NFKB1 GNAI1 IHH CD8A JMJD6 HBD JOSD2 PRSS22 SOX9 MMP3 ZEB1 XBP1 PPFIBP2 BCL2 ABCC4 MTOR CD4 CCN4 H3C8 RPS6KB1 TMOD3 CTSB NR3C2 TGFA DNAJC4 TGFBR2 YBX1 CSNK1E MYF6 HMGA1 TRDN CD2 CD200 FOXQ1 ATF2 XKR8 TIAL1 AURKB WNT9A PTPN1 CMKLR1 IL10 CNTN6 NR5A1 PRPSAP1 CDK7 LOXL4 KRT6A CTNNB1 NAA80 MDGA2 FURIN CDH2 IGFBP1 ATF1 TFAP2A MDM2 DNMT3B CXCL11 TNFRSF8 HGF ACE GYS1 EBF3 IL15 ENPP3 LEPR TEC FOSL2 PTPRF NOS3 UBTF SLC29A1 ACVRL1 ADAP2 NUMBL CYP2A7 MYBL2 LPAR1 TNF TLR9 RAD17 UCP1 SEC13 ACVR2A STAT3 JDP2 CDC25A SUN1 CHUK CDK4 MCOLN1 PRL TFEB TUBGCP5 PPARG IGF1R HOMER1 SNRPA CDH26 MYCN RLBP1 CD86 LCK DCN KAT2A FKBP10 CARTPT MYC PAX5 PPP3CB QKI POLR2C IFNG VIPR2 CARM1 PRKCG PRKCI HBM RXRA NR1H3 P2RX7 MMP7 FBN1 DUSP4 SEMA3A PRNP ZNF281 TM9SF3 GPR174 EPHA4 CCL3 BRAF GPRC5B IRF1 POC1B NPR1 DNMT1 SEMA3D ADORA2A SELL PLK1 NECTIN1 CDIPT NPY MELK H4C4 ABCB1 CNTF PRKD1 TBCE PLCG1 MAP3K2 PNOC SPR TREH VHLL SCN2A NTS IL6R MBL2 SMAD2 MAP2K6 SREBF1 TCF4 ABLIM3 STAC PHEX KRAS INS ADAM10 CCL19 SOX2 PLA2G10 PRKCQ AGT IGFBP2 PRKCB STX16 SYNE2 NPM1 FKBP1A LRRFIP1 ELANE ATF5 WNT4 SMC2 MICA CD247 IL17A MYOG TRPM7 EBF2 UBE2N TEAD1 TRPC6 ELF1 NRDC IRAK1 MRAP CASP9 GHRL SHC1 RANGAP1 SH3KBP1 IL11 ARMCX1 HTR2C BCL2L1 MAP2K2 ICAM2 GBF1 CASP3 RNASE3 SLC5A5 SUMO1 MAPK8 CRYGS HSPD1 PML MT-CO2 PSMD5 SUMO3 APLN TRIP11 PRPF18 PTK2 DVL1 CYP2E1 NFX1 GAPDH GCFC2 CSF3 TRIM3 DRD1 ELAVL2 JUN TBP MMP14 CD2BP2 VTN PDX1 AMIGO2 NOTCH1 BMPR2 RB1 TCF3 ZMYM2 HNF4A HSPB2 CD44 MAPK9 YPEL2 MEF2A RUNX3 FEN1 PPP1R3A HMOX1 CBS KLF6 MAP1B DMPK H3C12 TRERF1 ARRB1 NGF ZNF143 CDX2 HEXA NHERF1 KCNQ1 CD80 DEXI SH2D3A LARGE2 TROAP MAP4K1 INS-IGF2 ARHGEF1 FASLG IL3 ARL6 PTEN ANXA1 GRK4 TLR4 OS9 IL21 CD70 BCO1 MADCAM1 CSF2 FRZB ZCCHC7 SOD2 L3MBTL3 STAT6 VAV1 MAP2K3 GNB5 BRCA1 NFKBIA CTSD CD1A NFKBID TBL1X NOTCH3 LITAF IGFBP5 CBL FLT1 ERCC2 TPSAB1 TTN REL RUVBL1 PRKCA RNASE4 LCP2 ADAR HK1 MAP2K4 CD58 CCL4 SRC HAGH DNASE1 CCR5 LRPAP1 TF MPDZ CNP PDZD11 SHH RBPJ CCNE2 ZBTB2 LSM1 P2RX1 EP300 SMAD4 SIRT1 AGTR2 SPIN2A EPHX1 GATB CEBPD CACNA1A ITGA2B RBP3 TRAF6 GATA3 TSHR STAG1 RHOA VDR PNMT PSMF1 RUVBL2 H3C2 GLI1 PTPN2 HP CYP19A1 LTF TUBA1A ATF7 TRAF7 MAPK7 ETHE1 GUCY2F LIPE TTR BET1 CD28 CDC42 AKT2 DUSP1 GRK5 TGFB3 TLR5 DHX35 CIITA CREB3 ADORA3 BMP2 GALNT7 CTNNBIP1 MKNK1 ZNF593 B4GALT6 CP CDH3 CD27 FHOD1 INPP5D DOK1 ASIP ZNF135 ACHE IL2 IGSF8 ADAMTS2 CISH HIPK2 MSTN DYNLT1 CMA1 CCL8 ZDHHC7 SLC45A1 TLR2 PSAP PAEP NPPB AATF PIK3R1 SOST CREB1 BPTF DAP SGK1 PTK6 A2M ZSCAN2 BUB1B TUBG1 RAN APBB1 EGF MPL SREBF2 OSR1 EBF1 BAG5 WNT10B NBN EGFR RPE65 CDC20 VAMP3 PHB1 PDGFRB AMPH CASP8 CCKBR KIF5C FDX1 CXCL2 RHOB KAT2B AURKA POU4F1 GRIP1 TRA CDK2 USP12 CEBPA IFNA1 CHD4 CFTR CCN1 HNF1A UNC5A EPHB4 SPPL2B FXYD1 CAMK4 DPP4 FGF1 TTLL5 NR5A2 PPARA GADD45A GRK2 RPS6KA5 FCER2 HEMK1 ERBB3 H3C7 FUT4 CCL11 WT1 RAD1 CSF1 ATP11C IGFBP3 PSEN2 KLF1 BMPR1A H3C1 CAMK2G ZNF205 TNFRSF13C BCL6 MAP3K4 EPB41L5 NR4A1 PDE2A CSPG4 VCAM1 IL18BP SPN MAP3K1 HSPA14 MYB IL4 TAF5 BTRC CBFB TLR1 PHYHIP XPO1 TBXA2R IKBKE RNASE2 KPNA2 CXCR1 ITGB1 CD40LG LEF1 THPO COP1 CTSW CSNK1D CAST MPP2 TNFSF10 BRWD1 DES EGR1 GNAQ MIF NAGK H3C11 ADRB1 NFATC1 MRPL39 LATS1 DTYMK ENTPD2 ZDHHC16 THRA SLCO2A1 INPPL1 DESI2 BMP4 PHACTR3 MAP2K1 GRP GHRH NUP205 MMP9 PTAFR TAOK1 POR POLR2F PF4 PODXL TEAD3 TP73 MAP3K5 HBEGF PLEKHA2 PRKCZ FH SMAD3 PITX1 SIRPA RAB5A KIT ERCC1 RPS12 RAX OPRL1 SLC23A1 SPP1 RUNX2 HPSE EIF2AK2 GK EEFSEC TNFSF12 RAF1 SRSF4 BTF3 LRRC4C ITIH2 CNKSR2 P4HTM NCK1 CASP7 GDF6 CDK9 E2F2 ASPSCR1 KLRK1 DKK1 BMP7 SMARCA4 IFI35 EDN1 FLNA CSPG5 TIMP1 CCT4 LPL TNFRSF1A FOXO1 IL18 FABP6 IFNB1 FGF7 IRS1 SALL1 SELE MAP2K7 TRA2B FUT1 POU4F2 CNR1 SLK PAX3 LRG1 GTF2I TXNDC17 PDGFB PRKAG2 KMT2C IL1A CHRNE CHEK1 PRKCE CCND1 RELA CD72 CCL2 TRAP MSC MYH11 SPEN HIF1A PIN1 NTN1 ZC3H7A SIK1 ARHGEF7 MOGS CCL5 BBS2 DERL2 TXK HSPE1 DDC DEFB1 HTR2A ESR2 MAPK11 CYCS PKIB RUNX1 LMNA NOVA1 AHCY CBLB H3C10 FAIM IL16 ADAM19 LHX3 HHAT NR0B2 ESRRA LYN CDKN2D LGMN FCAR C7 CA13 EPHA1 ALB IL7 SGK3 DRD2 ILK KLF4 TBX21 PRLR ADAM17 BCL3 IKBKB CDS1 DDIT3 PTPRJ RETN GPR173 CLIP3 KMT2A NOP14 RCC1 MAP3K3 GPI ADIPOQ SNW1 HSP90AA1 VEGFA WDR41 MET NRF1 CCN2 XDH SST CCL21 FN3KRP F10 BCR FOXN3 SLC34A1 NFATC3 VIP TRG STAP1 LGALS3 CR2 TK2 ELF3 PCK2 DCC CORO1C GNRH1 CD1D SPRY2

Column: 13104_2015_1136_MOESM1_ESM.xls-Gene_names_from_pathway_studio-Name
Genes (1412): H3C10 HBP1 GHITM TSPAN9 EAF1 PRKD2 RAN ZFYVE21 LAMA4 GBP2 DCUN1D2 NOS2 SERPINB10 FKBP1A SMARCA1 ARID1B NTNG1 SFN CORO1C CASP8AP2 USP47 AKTIP STAU1 WFDC2 ZCCHC10 VAMP5 SLX4 RNF8 SYNPR MAPK7 ASXL1 FAIM RAB6B VCAN MLXIPL MBNL1 FHAD1 LRRC58 CARM1 ERVW-1 REEP4 SYN2 EMILIN2 OPCML TPD52L1 GRAP LRP11 NSMCE3 NPM2 EPB41L2 EIF2B4 CRTAP CFL1 RLBP1 EPCIP MRPS10 UBE2N SEMA5B PHC1 COG3 GMFB SLC6A8 SAA4 GPRC5B OPRM1 RANBP17 ZNF135 F3 PFDN2 SLC30A3 ME1 DUSP15 IFIH1 ACTN1 ICOS S100A1 PTGER2 MYO1D JOSD2 UPF3B SLC11A1 SEC13 GNB5 BET1 ZSCAN2 KCTD9 EPO PLEC ARFGEF1 KEL PRLR RANGAP1 USP36 TLCD3B PHYHIP CACNA1A FAIM2 EIF4EBP3 CEBPB ACP2 SPAG5 MS4A10 FEN1 ITM2C CD247 CD276 CSMD1 UBAP1 USF1 TSNAX PSMA2 CNKSR2 HAVCR1 SLCO2A1 MAF1 GNA14 TAF4 CRCP SP2 GAP43 GNG3 VIM GPR39 RPL10 RPS8 SLC16A6 C1orf35 ZBTB2 CSNK1D MYH11 MIPOL1 TINAGL1 EYA3 PON3 MEIS1 CAPZA2 HIVEP2 DDX39A KBTBD7 LAT CABP5 LPP RTN2 FXR2 PLEKHB1 MKRN3 SKP1 MLH3 SYDE2 SPPL2B FABP4 MAPK8 MTG2 MUC5B CCNE2 XRN2 HAAO AQP5 RBM39 CNN2 KNG1 TTLL12 TXNDC17 PDCL3 GDF3 TSEN15 PDE7A ERCC1 TSPAN17 MRPL46 CHRNE PDE2A N4BP3 ELAC2 USP44 DRD1 ITGAX H2BC14 TMED6 FOXN3 RGL2 WDR6 THBS4 GSTO1 PANK2 WBP11 EFNA5 USP24 C5orf15 DDX20 ADGRB1 JUN SPATA7 HMCN2 SPRY1 DYSF ATP10D TBC1D12 AMPD3 PHKA2 MYCL PLPP3 MADCAM1 LRBA DNAJA2 CNOT6 TCIM NUMBL EVI2B PINK1 SNRK P4HA1 BMPR2 ZNF74 SLC44A1 KIF13B FOXA2 KRTAP9-4 PEMT MAP3K12 PLEKHA2 ATP11B PPP3CB CNIH3 KIF5C CTSC MEN1 PSME3 BTC HAGH PRKG2 VPS29 FOLH1 ZC4H2 KRT8 PRL TRPV3 BBS2 PON2 MDGA2 MAP1B SLC44A4 MSH3 UTY GAK POMT1 CNTN6 RALGDS ANP32E ZNF100 LSM3 H4C16 MINK1 TNFRSF12A ACAD9 CES1 G6PD TRAK1 PIN4 YLPM1 LIMK1 TCF7L1 EPB41L1 BLTP1 AKR1C2 SUPT3H ZSCAN12 MCEE MNT ZNF706 SRP68 SPRR4 IFI35 CACNA1B PTPN4 ANG TMUB1 MRPS12 KHDRBS1 TMEM115 LZTR1 ADRA2A TSFM CA1 HPCAL4 MARCO BOD1 SHOC2 IFI27L2 FSTL5 AASDHPPT SPHK1 LEF1 MLLT3 G0S2 UQCRC2 ATP5MG H3C7 ABLIM1 KCNS3 NUDT8 HMOX1 DSC1 ZNF205 AIMP1 TTR GPR45 KLRC2 IHH GIGYF1 ARRB1 KCNMB4 RHOA DNAJC2 ERCC2 BUB1B TRA SIRPB1 BCO1 TMEFF2 CD1D LPIN1 TRIM37 PCDH12 GNG5 PPP2CB PTK6 TUBGCP5 DLG4 TTC12 TROAP CDH9 GPR171 OLFML3 CPAP SMG5 PHF20 TRPC6 ASB13 GUCY2F ADAP2 CSNK1A1 AATF OCA2 B3GALT2 GMFG GBA3 MATN1 RAD21 ADGRB3 UCK1 MGLL GALNT6 ZNF593 SSR1 EIF4B MYOG USP37 ATRX RBCK1 COPA SYNE2 KIRREL3 FTL DPM2 CAMKK2 MSMO1 MZF1 FKBP3 PODXL EPHB4 GNB1L FN3K ZDHHC7 CAMP PRKCG TRAPPC1 ELAVL1 FAP ZPR1 LTO1 RGS2 MGAT5 CD2BP2 GK CD74 EFHD2 PHLPP1 ADAM20 DKK1 DYNLT1 HERC5 PHACTR3 KIFC3 DUSP2 SPAG1 DIAPH3 ARMCX1 TTLL5 RPS6KA6 PDIK1L MRS2 RAVER2 MPHOSPH6 POC1B VPS45 POR SESN3 ACHE RAB1A GCK ITGB5 SNTA1 NAGK TBC1D15 SLC6A20 IGSF8 MEA1 EMID1 PELI3 CRYGD HDGFL3 JMJD6 PAICS FOXN2 ST3GAL6 TRIM34 PDX1 TMPRSS11D MAP3K7CL CD58 CSPG5 HNRNPD MOV10L1 CA13 GATB DNAJC24 HCN4 HSF2BP LTN1 MST1 TINF2 BICD1 AKAP8L NDUFA12 NEK3 FKBP14 PRPF18 SPOCK2 TUBGCP2 CBL GPR37 CDH26 BTBD9 TNNT2 ARFGAP1 COL14A1 ADAMDEC1 NUMA1 SMTN EIF2AK2 QPRT PPARD TFEB AHCY TRMT1 PHKA1 EPB41L5 HNRNPL HPX TMEM245 SLC5A2 RP2 SQLE AMY2A HNRNPAB IFT27 PC RAD50 OSR1 RPN1 PYGB ZMYM2 FIS1 NGFR KCNQ1 FOXP2 RAB3GAP1 RPS24 SMG6 PHLDB2 ZNF490 PFAS SRSF11 HTR1B CDK12 BTN3A2 TRPM7 MAFK GAL3ST2 CTNNB1 TAP1 MEF2B PRKAG2 DOK1 ZSCAN16 CD163L1 RPS6 LIPG SYT9 GLIPR2 BRF1 CA3 CDH17 PDSS1 ZNF335 MED16 FAM13B C21orf91 DGCR2 CYB5B PRDM1 C10orf67 RPGR CALCRL BRD3 FSD1L RPL3L ANKRD28 CHST1 ACSL6 A4GALT ZNF214 ST3GAL3 ING2 STAP1 SOST CCNK AADAC RBM19 F12 SLC25A19 MCF2L LRG1 NNAT MAGOH NAA80 ASZ1 PER3 PTN NME9 PSMD5 HSD17B2 HIC1 ELF2 TLR9 ATAD3A SNRNP40 SLC25A27 TRDN DNAJB1 MALT1 DLEC1 EREG SERPINE2 FKBP10 INPP5D PHB1 OAS1 KRT6A H3C6 HHAT HNRNPF PDZRN3 TRAF7 BIRC6 PGA5 PSMA3 FERMT2 POLD3 CLEC1A CTLA4 IL2RA TYK2 ZC3H7A NET1 EIF3C STX6 CAST SGK1 RHBDL2 SEH1L RAI2 BNIP3 HLA-DQA1 ELMOD2 SCN4A CYSLTR1 USP38 COMMD1 TNFRSF10A TENT4A TDRD3 CPN2 HDAC10 RAD54B MAP3K20 CACNA1G FANCD2 CLC SLC2A10 HEXA GJB4 PPP2R5B TPSAB1 NDUFB9 SNRNP27 NPHP1 PER1 ITGA11 AMBN CMKLR1 EGFR CDH18 DDO TGFBR2 CRYGS DENND10 ZNF180 KCNC4 ATF2 ARHGEF28 HDHD5 PTGR1 ZNF385A KAT2A RBM7 BMP1 SHC3 EBI3 CDKN2D TPM4 ZNF622 KBTBD3 PKIB H3C12 GABBR1 SON ZBTB25 MPL CDCA5 NEFM LSM1 JPT1 VSIR TUBB CYP17A1 ERCC5 PRNP TNFRSF13C RND3 NUP205 FBXO22 ADGRA3 IL2RB USH1G KLHL28 SARDH PML WDR17 WDR41 STT3A H3C2 NUDT9 KIF5B CYP2S1 ABCC9 PRKCA ATP11C DOCK6 PRSS12 SP110 ZNF567 PRMT2 NIT1 MAGEF1 EHMT1 ICAM2 PAWR LGMN SUN1 SERPINI1 AHNAK2 ARHGAP8 FUS DERL2 RUVBL1 IFT52 CTSW PRSS22 CRYBA4 CALR3 FBXL12 MPDZ SELENOT SLC16A5 IFNAR2 R3HDM2 HNRNPLL SURF1 SUCLG1 MYLK ABLIM3 FOXP3 KLHL41 MKKS HBE1 CEP72 GTSF1 DNALI1 SYT5 KIT SPIN2A GATAD2A PNPO ADAP1 CABIN1 HAND1 SLC71A1 CDK3 PIP4K2A NCOR2 SAA1 RBSN P4HTM PGRMC2 KIF22 FXYD6 ADAMTS2 GALNT14 BRMS1 PDCD6IP DIAPH2 AASS YME1L1 SYNGR3 ACVR2A INA TEAD3 RASD1 FBN1 RHOG PRPSAP1 RHOQ WWP2 IL10 MAGEA10 ACADM EEA1 EEF2K CTH IPO9 GPRC5C MRPS18A NFE2L3 ASMTL RCHY1 CSTB MTO1 PFKP RAD18 DUSP11 RND1 PCNX1 DNAH11 DNPH1 RCBTB1 HHIP SOAT1 AOAH MAFB KYAT1 SLC7A3 SNX3 MDM2 CCDC91 TLE3 ITSN1 HSPH1 USP3 VTA1 TAF5 ADAM19 THAP4 RNF2 TREH ENTPD4 STAR PPARGC1A DUSP5 WDR26 ETF1 DHX8 CHST8 RPL14 CNDP2 ATF4 CYYR1 LACTB TLK2 GPX2 DDX21 EPCAM APC HDAC4 OPRL1 ADAM23 ZNF197 PYGL CTNS PPP2R3A SGPL1 NPHP3 ARL10 NPPC RUSC2 SMARCD2 ZBED4 PTPRJ MBD6 UBXN2A ABCB10 NDUFB8 BTN3A3 ERV3-1 PTGER3 CLGN NACA GIT1 PCBP2 MMRN1 ZNF22 MGAT2 NARS1 RGS17 GABRD RPL22L1 ATP2A1 PRDM4 ELOF1 DDX50 DEFB1 TM9SF4 HAVCR2 BTG2 MFAP2 TBL2 DNAH9 H3C8 SRSF10 RNF19A ASXL3 ACACA ZC3H12D LAMA5 ISCA1 ATP8B1 SLC16A7 GRIK5 STAC FUT1 SF3A3 NCKAP1 B4GALT6 PPP1R14D MYOM2 KCNB2 SHANK3 PABPC4 MRC1 AMBP IFT80 ARHGDIA DESI2 PCMTD1 FMO1 ECI2 HLA-DQB1 LTB BCKDK NUP58 RPS5 PMM2 SEC23B HAX1 SPINK2 KLHL21 SUN2 MED26 PDE6C SYN3 B4GALNT1 PAM ST13 SAFB PMAIP1 SPINK6 IL2RG UNC13A CHN1 POLR1D CAP2 WNT5A COL9A1 SRSF4 OXT IFT74 CNN3 WDR74 DPP10 TRPC4 CSAD FBXW8 ZNF263 RABGEF1 OXTR SLC25A5 ITIH4 SRP19 PHOSPHO1 ANKRD13A FANCM GPR173 FGF11 TFAP2C CDKN1A GP2 RBM12 PLCB4 MED6 ZCCHC7 FBXW4 AOC3 ABCD3 DNAJC7 NFIA PRKRA EBF2 ARHGEF6 CCT2 BAG5 SLC12A5 SLC6A3 SPEN REV3L GAS2 MOGS ARHGEF12 SC5D SMPX TRG MAP4 MED13L PDP1 NOP14 S100G RC3H1 MYB PPP2R3B USP49 VAV3 CXCR3 DOK4 SPINT1 CDH13 ZEB2 GALNT13 ZFAND1 ZRSR2 MICA POLR1E SNX1 TRPM6 PDLIM5 GTF2A1 ATR GPR34 MX1 OSBPL10 OBP2B SLIT3 HSPA9 ACADSB ENPP5 RNF146 SULT1B1 RPS6KA1 APOBEC2 ZFAND5 ATG12 POLE2 HTRA2 DIPK2B ACE2 NRCAM CLIP2 B4GALT1 RGS19 HEMK1 DRD5 LIMK2 SH3TC1 PLCB3 HSP90AB1 GSTT1 DPYSL4 CSGALNACT1 TFDP1 IWS1 TFF2 MCM3AP TMBIM4 GSS DKK4 YPEL2 VAMP3 GPR174 SNRPA IRF9 FGG RPA3 ABCG5 AP3B2 ATF6B HS3ST2 TUBG1 UGGT2 USP1 PCK2 PTPN18 CLK3 NUBPL IGFALS NOL9 KMT2C GNA11 POLR1B CAPRIN1 ZNF148 FUBP1 STAG1 EBF3 FUT4 RYR1 BARX2 UQCC2 PPFIBP2 ST7 PHEX ZMYND11 NAGLU CDK15 WFS1 NBEAL1 PAPOLG TBC1D14 DIRAS2 CEP135 VDR CACNB4 SRP9 KCNB1 RRM1 ECT2 MSX1 RAC3 BPTF GPR143 MECOM BCAS1 GALNT3 SUPT5H CELA3A LATS1 GYS1 FABP6 RPN2 FLRT3 DES TMX4 CYP2J2 STK38 CD96 ACAP1 CD14 TPP2 ARHGEF7 AKAP3 IL22 PDE1B BUB1 MAP2K3 PCNT CCL24 CTSE GUCA2A CEND1 TRIM7 STAB1 MRAP LIPF RGS3 MRPL39 CCL5 CLIP3 ATP6AP2 TKT ALDH2 IER2 AP3M2 NELL2 TBC1D10A CBR1 XKR8 TRPV2 MTHFD2 H3C3 ELMO2 SNAI1 ZNF211 CCND3 TTC14 TAB2 CGA FBXW11 NEB CMTM3 STAT4 MELK NCSTN IGFBP4 ATF7 BRWD1 C9 HOXA2 FUT8 SRSF3 PHC3 PTAFR SLC45A1 ZNF629 CDC7 COL1A2 TPBG SEMA3D CARHSP1 GOPC ZBTB33 TRIM17 SMARCD3 PHYH CPSF4 DMXL1 ATG5 RSL24D1 TAOK1 CPOX MORC3 APP ING3 DRG1 DOCK7 LYPD1 ADAMTS10 TUBA4A ZRANB1 LRPPRC FHOD1 F2RL3 RPSA APH1B SCCPDH SCML2 HMOX2 MYO7B ZP4 PAK2 ATP6V1H TNFRSF11A GNAO1 BCLAF1 ZC3HC1 PTPN1 RBM28 CR2 LRP1 ACSS1 ETHE1 GPR183 DHX35 C1QTNF12 CORO2B TIAL1 ZXDB TBC1D17 MTA1 HSD3B1 DHX37 ACKR3 CDK14 SLC23A1 BCL2L13 MFAP1 GRK5 ACRBP CNIH1 SLC34A1 CCT8 PGA4 VAMP1 APOL2 LRRC3 NRXN3 NXPH3 IGF1R MRPL9 ITGB4 GNL1 LPAR5 WTAP PDE8A ZNF32 POLR2B MAL ULK2 CYTH2 KIF17 DAP RNF217 PI3 EPHA1 UBL5 FBN2 PTGR2 H3C11 MOB4 RGS7 EEFSEC MTAP TNFRSF21 PSME1 L1CAM ATP2B2 DLD MCOLN1 OR2M2 GLRX3 PCYT2 CLDN11 NOVA1 USP12 PPIL2 TP53INP2 ASAP1 CAPN11 CXCL2 STX16 FBXL14 STUB1 CDC23 NFX1 COX8A TRIM3 RAD17 NOTCH2 MOB1B PIGF CELF1 TUBGCP3 SRGAP1 UBTF ABCC5 MAD2L1 NRDC MATR3 GRIN2C RCC1 ADCY4 MAP2K4 PLXNB1 BTN1A1 HSPA13 TMOD3 ADSS1 PUM2 YPEL3 CCL28 ABCC4 FLII PRKCQ PIAS3 ADGRE3 DNAJC4 CLDN19 SLC25A29 DNAH5 STXBP2 ZNF281 TRA2B LRRN1 PTH1R PIGH AMN LOXL4 ICMT DGKA GPR155 LY9 HOMER1 RPL7 SEC61G CENPC OS9 TNKS2 AKAP12 LTBP1 SATB1 UTP14A OR8B3 PDLIM7 IGFBP2 MIER1 DHODH RNASET2 PAH RFX1 IPO11 BTK SAP18 NECTIN1 ITIH2 NRGN WNT2B SNX5 SMARCE1 TM9SF3 CASP3 GPLD1 CST6 PRDM10 BRCA1 SOX21 ORC2 SLC12A1 SLC29A1 FRMD4A NLGN4X NFKBIE LYN SDF2 C17orf75 TOP3B SOX18 SERTAD1 CHD7 GDF6 ITPR3 ENTPD3 MYBL2 RAB22A ARL4D STX8 FUT6 CNTNAP4 PPFIBP1 PPM1D PDZD11 ARX PEX1 CMTM7 CYP2E1 PUS7 PRPF19 PCID2 DCLK1 ZNF317 PSMA5 COPS5 POM121 NCS1 PRPF4 RHOC H3C1 SFTPD DTYMK ZMPSTE24 UNC5C SUZ12 GKN1 IDO1 EBF1 NOTCH4 TBP MAGEB1 SLCO1B3 CD55 OLFM3 TRIP11 IDH3G CHM GLB1 FANCE

Column: 13104_2015_1136_MOESM1_ESM.xls-p_0_05_probes-_Full_annotation-Unnamed_4
Genes (2099): FUBP1 ZFAND1 TXN FXR2 CATIP SAFB ZNF197 CSNK1D PSMC3 CSPG5 CFAP20 MPDZ TMEM170A MRPL17 ZNF415 FTL LSM3 ARHGEF17 ASTN2 JAKMIP2 PTPN4 GLT8D2 RPL22L1 ACADM RPL3L FSD1 SRSF10 EGFR MATN1 ABHD11 PRR9 NARS1 EBI3 SRSF3 SOST PTGER3 P4HA1 SOX21 DNAJC7 NRBF2 NME9 SGK1 GALNT13 FN3K TIAL1 IPO9 KIAA0930 HPCAL4 FAP BUB1 NOL9 SRSF11 PARP6 C19orf47 BRF1 PFKP CD2BP2 RC3H1 ADAM23 RGS3 TRMT1 TINAGL1 TAOK1 ZFYVE21 COX14 RUSC2 TRPC6 EREG WNT5A DENND10 ELMO2 SYNPR RPL14 MRPS7 PRKRA BCAS1 CDH26 RCHY1 TRPV3 SERPINE2 MOB1B A4GALT SLC29A1 PDZD11 DNAH9 MRPS12 CCDC181 ZC3H12D ARMC5 RFESD ABLIM1 C21orf91 PIGH BCO1 FAT2 EIF3C CYSLTR1 ELSPBP1 CD96 CNTN6 DNAJC2 NUDT16 CYB5B IGFALS PTK6 DUS3L MPL IGF1R FLII TMEM131L VMA22 DNAH14 DNAJC11 MED11 SLC17A4 STYK1 RNF8 SPATC1 SNRPA POLR2B CAMKMT DNPH1 FBN2 ST3GAL6 KMT2C IL2RA PER3 PRL PML RBM19 IFIH1 EAF1 RCBTB1 GATAD2A STAU1 MED6 ZNF317 SAP130 DBF4 SERAC1 ATMIN FOXN3 CHD4 SLC25A26 ST13 APC MTA1 RASGEF1A SPIDR TTC12 CACUL1 RCC1 APOL2 ZXDB DPP10 VPS53 SCCPDH GPRC5B LSR ALPK3 NUFIP2 PMM2 DHX37 TBC1D12 SLC25A36 DLG4 SAMD9 PER1 GBP6 TPSB2 CBR1 UBE2R2 GPBP1 ABLIM3 RTF2 SIRAL1 WDFY3 UBAP1 ADCY4 TBL2 SPATA7 MAGEF1 MYOG LPAR5 CPAP ANKRD28 TYK2 ZNF354B TP53INP2 LY6G6F RPUSD1 EVI2B NPHP1 RAD54B TRMT2B CD200 TOPORS DHRS7C TTLL12 RAB1A FKBP3 PEMT STX16 CHRNE TCEANC2 PTAFR PHLPP1 MOGS VGLL3 FHAD1 TSNAX TRIM6 SPINK2 PARP10 RND3 CCAR2 NIM1K MAGOH PRKD2 SYT9 UBXN2A SLCO2A1 VPS13D LRRC4C ARL13B FRMD4A ACBD7 DDX21 SACK1E PARD3 GUCA2A CLIP2 ZFP69 FUNDC1 VAV3 CALHM6 ZNF652 LRRC3 SOAT1 ATF7 ZPR1 NFKBIE PHF24 IFI27L2 PLPPR4 ADGRB1 NCEH1 AGGF1 ZNF839 LYVE1 PDHX KLHDC10 RAB6B WAPL PARP11 PSMG3 ASXL1 IFT81 FUT1 SLC71A1 KCNS3 PAK1 SAA4 RAD54L2 TNFRSF11A CDC20B CDK15 LY9 HNRNPF THAP4 AMPD3 RAD17 GJB4 DERL2 SAP18 COX8A CASP3 CAPN13 LZTR1 CMTM7 CELF1 IGFBPL1 AOAH ZFAND5 CD300LF ARFGEF1 TMPRSS11F FAM135B MFAP1 VPS26B TNFRSF21 DLEC1 ATOH7 PRR5 CHST8 GPR183 SEH1L SLC2A10 COPS5 FBXL14 BBS2 TMEM87A CLK3 DIPK2B DPY19L2 WWC1 MBNL1 ASMTL RALGDS PAWR SRP68 GNG5 SNRNP40 FMO1 MFSD8 ATG12 HSP90AB1 PTGER2 KIAA1586 PYGB RNASET2 SPCS3 OXTR MCF2 GNAO1 PARPBP BMPR2 TADA2B CACNA1G ARHGEF12 FAR1 SNAI1 MYH11 KLHL17 XRN2 INTS9 NECTIN1 GK5 RAD21 RETSAT RASD1 SEC13 KIF24 MEIS1 EFHB RAB4B NCKAP1 CAMK2N1 ADAMTSL5 EIF2AK2 RALGAPB PPM1K PDE8A GBGT1 REV3L CHD9 TSLIG1 TNNI3K GDPGP1 GNA11 GALNT6 RND1 SLC38A12 AOC3 KIFC3 OXT DTX3L ZNF567 ARL10 PLEKHF2 CENPL BIRC6 GPR173 DENND6B GAS2 CNTNAP5 MDM2 BTN1A1 TMED6 DHX35 CDH13 POC1A IFT27 SLC25A27 GCNT3 GBP3 MATR3 NUBPL CLCF1 C6orf163 FLRT3 LIN7C MPC2 ELAVL1 ACHE CASP8AP2 GSTO1 MICALL2 DIRAS2 SEMA4A PKIB CAP2 OAS1 ATP11C KRT6A RYR1 POR ECT2 YPEL3 TAF2 KDM7A ENTPD4 EPHA1 LPCAT4 GRIK5 PRDM1 PANK2 PLPP3 DGKA NRDC DENND4C ABCC9 UBE2Z AEBP1 EFHD2 SMPX RACGAP1 SNTA1 RPAIN THBS4 RNF217 PHB1 PABPC4 EPB41L1 LAMA5 CLTRN UQCRC1 CACFD1 LRP1 SLC25A47 SLC34A1 SMAGP NEK5 ABCB10 KHDRBS1 HAVCR2 ITPRIPL1 FBXW11 UBE2N ASH1L MAMDC4 KIF5C IER2 FKBP10 MSH3 OPRM1 SPEN PITHD1 MRAP PRDM10 MRPL39 PTH1R ARHGAP30 CRTAP ZNF593 CDADC1 GEMIN5 PDLIM5 EYA3 YPEL2 AASS FUS RASGRP1 ITGB5 RAC3 ICOS RFT1 GPR171 EEF2K CCNY MRI1 OCSTAMP GPR160 BCL2L13 ADCK1 CEBPB TSFM TSKU NGFR CACNA1A SESN3 IL10 NUSAP1 GCAT COMMD1 DDO SNX5 EFCC1 LRRN1 SLC25A40 POF1B ATG16L1 ZSCAN2 MEN1 MYCL NCOR2 FAM114A2 C5orf15 KPTN TRAF7 HSPA13 AMN SPRYD3 FNBP1 ENTPD8 ZRANB1 RTN2 DDX50 C1QL3 TARS3 HERC6 POLR1D TMEM41B BAG5 CDKAL1 IFT20 FOXN2 HSD17B2 FANCI CBL ZRSR2 FANCE ITGA11 MCF2L CDCA5 G0S2 PPM1J PLXNA1 RUVBL1 PURG RLBP1 PLCB4 ZNF770 RAC2 NSUN7 PRRX2 HOPX TSEN15 PDLIM7 CXCL2 AASDHPPT APH1B CRYBA4 CR2 FABP4 ZSCAN22 NECAP2 MESP2 CTSW IFNAR2 PPFIBP1 PNPLA4 GLIPR2 DAP PHKA1 MAP4 AIDA SLC37A2 YDJC XRRA1 RANGAP1 SLC25A42 GPR137 YIPF4 HS3ST2 NPM2 SAMTOR TMEM225 MCEE MYO1D CYP2S1 HYLS1 ZNF836 IGFBP2 LIPG C19orf25 ATF2 NUGGC ZNF706 ENOSF1 USP3 FGF11 CCDC14 MAP2K4 OPRL1 GMFG MAP1B TSHR ATRX HAVCR1 DRC3 TAF5 PIGM KIRREL3 PPFIBP2 ACKR4 ARL4D CAPN11 CALCOCO2 BPTF CRELD2 PIAS3 JUN CTSC RASL11A ELL3 HSD3B1 ZNF687 CPOX ARRDC2 WDR26 MED16 EPCAM NUMA1 DYSF OBP2B PLXNB1 DUSP2 SPNS1 SYNE2 TCF7L1 PLCD4 TMBIM4 HSF2BP FBN1 NTNG2 PAM CSTB MELK PCBP2 SLC22A6 VAMP3 ZC3HC1 NRDE2 EPB41L5 LEO1 CLEC1A MYOM2 PHLDB3 L3MBTL3 SPOCK2 CCDC42 SLC60A1 MEPCE ITIH2 NUMBL EPCIP PAICS FAAP20 TBC1D14 MYBL2 EPG5 SAMD14 ERN2 MFAP2 KANSL2 DRG1 KLHL28 PCK2 SLC66A3 BTG2 SRGAP1 TRDN DOCK7 RBM39 PI4K2A MRPL21 SH3D19 CORO6 CCDC88A NTNG1 PRLR PROM2 TRPM7 ATXN1 DET1 ALDH8A1 PPM1D SPINK6 IL2RB PDCL3 BTN3A2 HYI PSME3 SLC6A20 RHOQ SPRY1 ARHGAP20 CST6 ACTR3B CNIH1 ASZ1 SMARCD2 ARHGEF7 FHOD1 GPR34 PLCD3 KCNC4 DKK4 FOXQ1 SLC38A5 ERCC1 ARRB1 ATP6V1H TFF2 CCT8 DUSP11 FGG ATAD3A NCAPG2 RAD18 PBXIP1 ATP10D TMEM245 DOK1 CTLA4 CORO1C LRBA C6orf52 MYO9A PIKFYVE ICAM2 MAP2K3 SV2A PRIMPOL ZBTB33 PPP2R5B RRM1 ZNF74 B3GALT2 HOMER1 PLB1 IQCE ASXL3 CELF6 AP3M2 RPS8 MED26 LEF1 PPP2R3A AQP5 ACP2 BMP1 KDM5B ZC2HC1A CSGALNACT1 PSD3 CD74 ZEB2 TRIAP1 SARDH ADAMTS2 SLC7A14 ZNF148 DCAF12L2 PRKAG2 TRUB2 ARHGEF6 HBG2 EMC8 PPP1R15B MTRFR RANBP10 MRPS18A LARP6 ASB13 DCUN1D3 MGAT5 ICMT LTBP1 LTO1 RBBP8NL TFAP2C CDK12 ABCD3 IFI35 ABCC5 BTC JPT1 UNC45A GNB5 RSL24D1 MYO7B AKAP3 MON2 B4GALT6 ADSS1 SUPT5H STT3B GLB1 RPL10 PDS5B OCA2 PHC1 STUB1 ITM2C AHNAK2 TMUB1 ARSH NAV1 KCNQ1 PRKCA LARGE2 ACAP1 FN3KRP SLC5A2 RAI2 CGA GRK5 HAGH SKIC8 STT3A PSMA3 PCNT CRY1 EDRF1 SERTAD1 EFNA5 AKTIP NAA60 GRIN2C MSMO1 COL14A1 CD99L2 SLC45A1 ARB2A LRRC43 SRP19 CCNE2 GIT1 RNF146 IFT74 PRSS12 LONP2 C17orf75 PTPRJ RNF138 MAP3K20 PLPPR1 MRS2 MYLIP RGP1 BCHE FAM180A ANKS3 ADRA2A CYTH2 TAP1 IFT52 ZNF22 UBAC2 PHKA2 LRG1 VSIR GREB1L MLLT3 CNKSR2 SPPL2B SEC16A SLC66A2 MMRN2 TAMM41 PIERCE1 PLXDC2 SPATA31E1 TRAK1 DEFB1 ZMYND11 LTN1 CEP89 CAPRIN2 DOK4 VIM SLIT3 POLR1F RPS24 TBC1D17 CRYGD SYNGR3 RPSA DUSP26 DCLK1 CCL24 ING2 BRF2 VCAN NABP1 KLHL21 RP2 KIF13B GALNT3 TMEM42 DTYMK ELOVL5 IL2RG UQCC2 FLYWCH2 NPNT RNF31 KRTAP9-8 SP2 DUSP5 GPX8 HSPA4L RGS7 SUCO ME1 CRIPT TUBGCP2 OSR1 ZNF263 PNPLA3 DMAC1 GTF2IRD2B HIBCH PKDCC CDH17 GLYR1 CATSPERB GLYAT APOBEC2 PGAP4 BCKDK GABRD ZNF281 PDSS1 ABHD8 NUDT8 RBM26 POLR1E LPCAT3 SLC16A6 CA1 CEP72 TNKS2 WFDC2 LIMK1 MCOLN1 GKN2 MTMR8 TEFM SIRPB1 MAFB WBP11 ZC3H14 CNNM3 ERAS NDC1 KRT8 POFUT3 KLRB1 NFE2L3 SLC13A5 B4GALT1 CDC42SE1 TKTL2 ADGRV1 RAB3GAP1 STAP1 USP47 GORAB BEX4 MRPS24 RPN1 RBCK1 P4HTM SURF1 DBNDD1 MMS22L CPN2 UQCR10 SMARCD3 NSMCE3 UBE2F ZFYVE27 GAK NUP205 TRIM37 NDUFB9 MSRA PPP2CB MAP7 MOV10L1 RPS5 FKBP14 SERPINI1 PITPNC1 PHYHIP PPP2R3B MAU2 SPINT1 PALB2 FTO FEM1C RHOA TTR BNIP3 MZF1 GRTP1 TMEM69 SOHLH2 POLD3 PRDM4 PHLDB2 HSPA9 SELENOO RNF2 DRD1 SLF2 GEMIN2 ELF2 YME1L1 MUC5B MST1 MDGA2 C8orf48 FAM220A TEX14 SLCO1B3 CMKLR1 CARM1 RANBP17 CPSF4 HCN4 CREB3L4 C1orf35 HERC5 SLC39A12 GPATCH4 ZSCAN16 CNTNAP4 NXN MTUS1 ZBTB25 ACADSB AIMP1 CTNNB1 AADAC PXDN PCNX1 CLGN FUT8 HEATR5B SLC35G2 FRMD5 GNB1L GRAP CDC23 SPAG1 RNF19A ETF1 METTL17 GP2 KBTBD3 FEN1 SLC16A5 GATB NXPE3 CDH9 CTSE CCDC43 OR2M2 KCNB1 USF1 WDR41 CD109 ITIH4 BUB1B ACAD10 ECI2 IARS2 EIF2B4 GTSF1 WDR74 SDR42E1 UGGT2 NFX1 KEL TGFBR2 IHH CENPC COL1A2 MTO1 JMY SLC38A7 BRD3 TRIQK MADCAM1 CPLANE1 SNX3 LATS1 POC1B PPARGC1A DUSP15 NOTCH4 CEP57L1 RMP64 RPL7 PRKG2 IL22 SGPL1 SMG6 MEIOC SPHK1 MIER1 SLC12A5 ZNF32 CES3 NELL2 PRPF4 METTL25 RAPGEFL1 GPR45 BEX2 LSM11 MTFR1L NDUFA12 HBP1 LYPD1 AFDN RGS19 SYDE2 TMTC4 IFI44L RPAP1 GINS4 CDKN2D ASPSCR1 FASTKD4 PRPF18 NSMCE4A TRMT1L WNT2B PFAS NRXN3 ACVR2A BTN3A3 ATP13A5 CSMD1 DENND2D ABCC10 LOXL4 PDZRN3 CLEC2A EHF MDFIC GAB3 CNOT6 GNG3 TBKBP1 SHC3 CAPRIN1 F3 SLC51A BET1 QPRT OLFM3 HHAT SLIRP SLX4 GPR143 UPP2 PTN PUS7 COPA GTF2A1 ZNF385A PPP2R3C FOLH1 ERGIC2 TRAPPC9 KRAS FAM81B CREB3L1 TPP2 PRR14L TFEB TMEFF2 FAM181A ATP2B2 PON2 GPLD1 XKR8 RETREG2 IDO1 ITGAX NISCH NOS2 ZMYM2 ST6GALNAC6 CCDC167 BARX2 CD247 RAB3IL1 PHOSPHO2 METTL2B PRNP TLK2 PYGL NEB TSPAN33 CHD1 FAIM2 NACA UBL5 MOB4 LOXHD1 CXCL10 ARHGDIA SPIN2B LACTB OBSCN USP1 F2RL3 USP36 RPP25L CHSY3 RPA3 ADAM19 HNRNPAB CYYR1 SLC6A3 MED10 TMEM115 PM20D1 TKT DCUN1D2 CCDC28B SH3TC1 ATP11B TENT4A SPC25 DNAJC12 NOM1 CACNA1B CCDC34 TMOD3 PRR12 LIPF MAP3K6 SPAG5 PPP1R14D TFB1M MTSS2 GLRX3 MIDEAS IGIP DPY19L4 PHACTR3 HDAC10 WDR19 WDR59 CCDC88B N4BP3 STAG1 CYP4B1 SLC30A3 RAB22A DIAPH2 VRK3 STK38 RPN2 PEX1 TNFRSF10A PTGR1 HACD3 UACA GPRC5C BTBD9 IGSF5 OTOL1 SLC61A1 HIC1 ZNF524 PNPO FEM1B EHBP1 S100A1 ING3 RPS6 ABHD13 LRP2BP RASSF4 PTPN18 NUP58 MTAP STAR ELAC2 STAT4 VMAC DTWD1 RSBN1L NCOA7 CD1D BBOF1 ZP4 NINL SF3A3 TRMT61B WDR17 ACKR3 TXNDC17 IFT80 CLEC1B PELI3 OMA1 SDHAF3 CHST1 CEP162 TROAP POLE2 ELP6 NLGN4X DNAJC4 DSC1 PLEKHO1 ACRBP MLEC WDR6 ATP6AP2 ELAVL2 SOX18 CYP2E1 SLC11A1 SUN2 BICDL2 TBCCD1 SYN2 GDF3 CCT2 ZMPSTE24 SLC9B1 TTC14 ATP5MK SLC25A5 TINF2 ANKRD26 CLDN15 EVI5L TBC1D15 PRAM1 MTPAP MTG2 CD276 AACS C11orf16 G6PD PCYT2 INTS15 HAAO ACSS1 TSPAN9 MAF1 SDHAF4 INTS3 RFX1 RPS6KA6 ACAD9 MAGEA10 MORN4 STXBP4 MX1 CCL28 HIVEP2 CACNB4 EVC2 EBF3 METTL23 AIFM2 MOGAT2 NNAT CCDC15 TRAPPC11 CAST SLC38A6 SLC7A3 STX6 ZNF622 FAM13B GCK TSPAN17 GHITM ALG9 METTL22 LRP11 GAL3ST2 UTP14A CEP350 LAMA4 COG3 ATAD2B CDC37L1 FMNL2 ENPP5 PUM2 THSD4 ATOSB DGCR2 FABP6 STAB1 GATAD2B TBC1D10A JOSD2 EIF2S2 TLE3 ASAP1 GIMAP8 ZNF629 C18orf21 SHKBP1 C9 H2AC13 PDCD6IP VAMP1 MAP3K12 MED13L SAA1 RNF187 FERMT2 DRD5 RPGR CCDC82 TNNT2 MNT COG6 GOPC ATP2A1 LRRC75A ATP8B1 PIP4K2A CXCR3 TRPM6 PRSS22 PRMT2 NOTUM PIGF GLDN CAMKK2 SRP9 INA SDF2 NLRC3 HNRNPD MS4A10 GOT1 TRAPPC1 ITPKC AMBP ADAP1 HAX1 TNFAIP8 TAF4 PHEX DHODH POLR1B UQCRC2 FIBIN FSTL5 ADAMDEC1 ZNF205 BCCIP DYNLT1 CD58 ALDH2 GPR155 MAB21L1 KCNB2 S100G RHOC DOCK8 SLC25A29 ZC4H2 LRP12 FAM124B FAXC NAGK DNAJB1 TRPT1 DDX20 TPM4 GALNT14 MAPK7 TRA2B ACP4 ERCC2 EHMT1 EMILIN2 ERCC5 ACVRL1 CALCRL CNIH3 APC2 FUOM LGMN AKAP12 BTK THEM4 HDHD5 ARMCX1 SRSF4 EMID1 CHD7 MPHOSPH6 AMIGO2 LHPP ACSL6 PRUNE2 SLC12A1 KCTD9 LARP1B USP24 MAP3K15 UTY FBXW4 SIK1 DNALI1 SNED1 ENTPD3 PLK3 MACROD2 PREX2 DIAPH3 SPATA6 HYAL3 SUPT3H ZCCHC10 CIP2A SLC16A7 PGRMC2 ATF4 PTGR2 ZBTB2 ZNHIT2 LPIN1 NEK3 MARCO MGAT2 DKK1 SLC25A33 C1QTNF12 SEMA3D PSMA2 MAPK8 TTN CD55 TM9SF3 TTI1 OLFML3 PAH VPS29 SPIRE1 CFL1 PI3 DOCK6 VPS13B WFS1 AKAP8L ZNF100 ITGB4 TRPV2 SCML2 TARBP1 CAMTA1 ULK2 USP44 CCNK ZKSCAN2 NDUFB8 DLD UNC5A CD163L1 EEA1 TUBGCP3 NOP14 IPO11 SUZ12 CDC7 TMPRSS11D LSM1 MYH6 TNFRSF12A TMEM164 FUNDC2 CNDP2 KLRC2 PDE7A SRRD EEFSEC WWP2 RPS6KA1 NOVA1 MKRN3 ZNF490 RBSN MTERF4 MAL TTC23L MORC3 SEPTIN6 NGLY1 ELOF1 SUCLG1 PC PREPL HTATSF1 CENPN CABP5 ETHE1 ASTE1 MCMBP SATB1 EPHB4 PNPLA7 IGSF6 DNAJA2 INPP5D YRDC GBP2 ZNF711 CRTC1 VAMP5 SACK1F SFN BCLAF1 UNC13A MIPOL1 UCK1 NAA35 PHC3 CFHR5 PHOSPHO1 L1CAM IGSF8 PSME1 PAPOLG BOD1 SMG5 HNRNPLL GSG1L MAP3K7CL ZNRF1 POMT1 IQCB1 EFCAB14 SDAD1 SMARCE1 SP110 COL9A1 HENMT1 HTRA2 MBD6 UPF3B BRWD1 PCMTD1 SETD2 WASHC4 FOXA2 SLC25A45 ATR SPRR4 RABGEF1 SMARCA1 GPR37 SEMA5B GPR39 CEMIP RBFOX3 FANCM ADAP2 ST3GAL3 PNMA8A CABIN1 DDX39A STAC PODXL SHISA3 ARFGAP1 INTS2 JMJD6 CASZ1 ZZZ3 IDH3G ANKRD13A PDE2A OS9 AP3B2 HSPBAP1 PTPN1 MYB PIGB SULT1B1 PTGR3 PPIL6 HTR1B YLPM1 B4GALNT1 SCLT1 ASPG TRIM17 ZYG11B TRIR DUOXA2 CCDC190 NABP2 ZBED4 PLEKHA2 MAD2L1 ESF1 C1orf52 TMEM88 RAP1GAP RBM28 OVCH1 GDF6 REEP4 PAK2 FOXP3 RHEBL1 LRRC58 BICD1 MECOM TMX4 CLMB MTHFD2 COMTD1 TLCD3B CEP135 CNN2 STXBP2 CAMP MOK MPPE1 GSPT2 SLC25A30 TRIP11 TMEM80 LCP2 TRNAU1AP TUBB CLHC1 RGS7BP PLEKHB1 DYNC1I2 TRIM3 PRKCG TMEM82 TCAIM HHIP RHOG MRPS10 SQLE PHF20 SFTPD AKR1C2 MAGEB4 ATP5MG MEA1 EFHC2 PSMD5 EEIG1 BRMS1 LSG1 ITPR3 PCID2 PIN4 CCDC80 CCDC91 NPHP3 SAXO1 FBXW8 NPPC ZNF180 TUBG1 GMFB SEC23B HMOX2 ACE2 PPIL2 ADI1 SCN4A MKKS SDHAF1 SLC44A1 GIGYF1 CYB5R3 SMTN ZC3H7A KIT SKP1 CLDN19 ANKHD1 NET1 CA3 CD14 CC2D1A LIN9 MPZL1 DMXL1 CYP17A1 IGFBP4 EIF4E3 NUDT9 TUBA4A USP38 SYN3 DNAJC24 MLXIPL AHCYL2 MGLL LRPPRC PRPF19 FAM161B KIF5B MZB1 PCDH12 NXPH3 CMTM3 FBXO40 TTLL5 CLIP3 FXYD6 PMAIP1 MAFK DESI2 FBXL12 TSPYL5 SHPRH DPYSL4 PPP1R15A CLBA1 KIF17 PINK1 VPS45 SLC6A8 ZNF211 ACD TPD52L1 SEC61G SELENOT HDAC4 SLCO4C1 ZNF335 FAM111B NCSTN MINK1 FAIM SYT5 ANO9 CFAP251 RHBDL2 FSD1L STX8 ZNF135 TRMT10A CDKN1A KAT2A BABAM1 PDP1 OSBPL10 PLCB3 SHOC2 VTA1 CAPZA2 LYPLAL1 USP49 POMGNT1 C6orf120 MSRB3 RAD50 TRPM1 ARX ODF2 KNG1 UBTF CDH18 ZFYVE26 RGS2 ADGRE3 CACNA2D3 TMUB2 HEMK1 DES F12 RPUSD4 PON3 VDR MSX1 CCND3 PPP3CB ZNF214 PHF19 CSNK1A1 SHTN1 RBM7 PPARD RNF128 NRCAM FCRL1 PSMA5 ADAMTS10 HOXA2 GOLT1A ASL ARHGEF16 ATG5 INTS6 COA3 FKBP1A SCAF4 SLC23A1 DVL3 PDIK1L MRPL51 TPBG FCMR PSRC1 GPCPD1 GDPD1 MYPN EPB41L2 PHYH TCIM ARHGAP42 CSAD CNN3 SLC35F5 ZDHHC7 CA13 SC5D SSR1 CNOT9 EIF4B DYM USP12 CNTRL ANP32E AMBN TDRD3 TAB2 USH1G C4orf33 FUT4 PIMREG CLDN11 KMT5B TIPE1 CTH ZCCHC7 MARVELD3 HPX PRPSAP1 APP ORC2 DNAH11 ELMOD2 GK LPP DCAF15 CHM CYP2J2 TRPC4 FOXP2 MLH3 CIMAP1C GPX2 SBNO1 INKA2 MYADM GPR174 EPO ALPK2 OPCML C2orf80 RNF214 HSPH1 NAGLU CTNS CNPY3 TRIM7 SAP30BP PFDN2 PLPP4 CCDC59 SNRK CHN1 ARID1B GAP43 PLEC ABHD5 ZSCAN12 CARHSP1 NEFM ST6GALNAC3 TOP3B TREH PDE1B TWNK EXOC3L4 HDGFL3 TCERG1L ADAM20 ARID3B SNX1 GKN1 LRATD1 NOTCH2 MCM3AP FUT6 NCS1 PBX1 PHF13 DPM2 KCNMB4 CARD19 HNRNPL MTERF2 MMRN1 ADGRB3 ACTN1 ITSN1 PMS2 TM9SF4 FBXO22 MYLK CDK14 SUN1 STRA6 MALT1 AHCY RAN GRIN1 SLC7A6OS GNA14 GUCY2F MYO16 KYAT1 DHX8 PDE6C TNFRSF13C HAND1 LIMK2 KBTBD7 CELA3A ARHGAP31 NRGN RNF175 R3HDM2 MRPL9 PCNX4 RGS17 ADIPOQ NFIA SON BAHD1 ADGRA3 NIT1 PITRM1 HEPHL1 ABCC4 GSS MTCL2 RAVER2 UNC5C THADA SNRNP27 G2E3 ETFA TPRG1 DNAH5 TFDP1 UBLCP1 LAYN GYS1 SLC25A19 TEAD3 ABCG5 BRCA1 SLITRK1 CORO2B USP37 TBP DEFB4A FANCD2 PRKCQ HMOX1 KIF22 TNXB GCC2 DDA1
